Paper: PMC13442851
Source: Rummagene, which extracts columns of genes from supplementary tables. Genes are given as human symbols even where the study used another organism, and not in the table's order.

Column: 41467_2026_74545_MOESM10_ESM.xlsx-Data_S8-Unnamed_2
Genes (1095): CA2, FAM178B, LAYN, DAP, METTL6, PKN2, GMCL1, MX1, ARK2N, GEN1, FHIP1A, TBX15, FYN, NUP107, HYCC2, GNPNAT1, GCNT1, PLEK, THEMIS2, ANGPT2, GCH1, FGFR1OP2, GAS7, C4orf46, ZIC1, YPEL1, ZNF572, DPM1, KCTD4, NOD2, NRXN2, SMC4, GLYATL2, LSP1, INSL6, SMC3, FABP5, POC5, FAAP24, AMPH, XAF1, HESX1, LRRCC1, ZNF500, AHDC1, TMSB10, DNAH11, HNRNPH3, SCAF11, SPOPL, CHD1, SGCE, PEG10, SOX7, ADCY10, GTF2B, B3GNT5, TICAM1, BIRC5, ZNF212, CREB1, C18orf54, LIX1, MTHFD1L, SRRM1, IL12B, WDFY3, FBXO45, SDC1, CHAF1A, INTS13, PHF3, NEIL3, DBF4B, FEM1A, PLEKHA8, MNS1, OASL, PCSK6, DMRT2, STX17, SMPD4, DNAJC2, EPSTI1, C1orf52, CDKN2C, KCNS3, AHR, U2SURP, ISOC1, NUP210, ARL13B, RPL32, FCHSD2, EPB41L4B, NUDC, WDR41, CHSY1, SKA1, GINS2, EMILIN3, NANP, DCLRE1B, ICE1, XDH, MCM6, KCMF1, SAMD9, VPS26C, NAA15, LIN9, FAM76A, C1QTNF2, LRIF1, ADAMTS4, BRSK2, SLC39A10, KLF3, IFT52, CNOT7, MKI67, GALNT15, SYCP2, COIL, YIF1B, RUNX2, ARHGAP18, COL6A1, SIM2, FAM81A, KCNG3, MIS18BP1, CTNNBL1, MARCKS, GOLGA7, ASXL1, GOLGA4, ACTR6, LZTS1, BORA, SLC27A6, PPP1R8, PHKG1, CCT6A, FN1, PRKCD, KRT84, ERVMER34-1, PKIB, EXO1, UBP1, TRIP11, COL5A2, SERBP1, GPR179, POLR3G, TRMT9B, SNRNP48, DNAJC5B, CKAP2, FUT8, TNP1, BCL2L2-PABPN1, NT5C3A, MDC1, MEX3C, AGPAT5, FOXC2, HOXA6, MBTD1, ISG20, QKI, USP36, C11orf87, HROB, WDR18, CEP135, RFC2, IDO1, DDX20, TMPO, UGGT1, SGO2, RGMA, BTG1, ANLN, SIGLEC12, OAS3, TUBGCP3, TASOR, GAS2L3, PFDN2, HAUS6, FOXP4, MIER1, RAD51AP1, MYH6, MKRN3, FAM114A1, CD44, GON4L, HYLS1, STK11IP, CTHRC1, INHBB, SMCO2, FBN1, NAMPT, SRSF10, ZBTB11, MPPED1, FIRRM, GSC, EAF1, RBM15, SNRPD1, RUSC1, LIN54, MEIOC, CFAP96, YAE1, ORC3, STARD6, PCLAF, ERAP2, RICTOR, SIKE1, CHIC2, SAMHD1, NEK1, CEP19, RYR2, EPPK1, GAREM2, ACTL6A, ERFE, MED23, UBA5, H2AZ1, CATSPERG, CAPN10, RACGAP1, KCTD6, RSRP1, METTL4, MIIP, PTPN13, SULT4A1, SLC7A11, GDF9, ZNF738, HAUS5, TCF12, LRIG2, NMB, DPY19L1, CEP95, PPP1R18, HNRNPA2B1, CEP170, SCUBE1, CISD2, ELP3, ZFP37, PDRG1, TSEN15, NXPH2, ATP11B, CCL7, MANSC4, KLHL8, PTPDC1, C7orf57, ELP6, SEMA6A, DHRS2, ST8SIA4, ZKSCAN2, ACRV1, ROBO1, CALCA, RBM42, OR9A2, TMEM161B, CEP57, ACVRL1, POLD2, ASGR1, CEBPG, KRAS, MAGI3, SPRED2, PSMC6, SUPT3H, ALPK3, CENPQ, TTC32, SPAG17, ATP2B1, RAB3B, MNDA, POTEF, SDE2, MED30, CGAS, GON7, SLC16A1, EPHA4, FAF1, SLTM, INSYN2B, CAMSAP2, RINT1, ANKRD28, DEPDC1B, ORAI2, SPATS2L, PABPC1L, RNF138, FBXO39, CTSZ, PRKD3, REEP4, EIF2B5, ZNF385D, GNL1, CMPK1, CEBPZ, TRIM33, P4HA2, CBFB, EPRS1, NCAPG2, NOD1, ANKRD37, TMEM131L, RPA2, CNTN2, PCM1, CDH23, MAP4K4, METTL27, ZBTB2, RPE65, COPA, MYPN, GGH, FIGNL1, CFAP20DC, TRMT1, ZBTB21, HAS2, BUB1B, BAZ1A, DRC10, NRM, FAR2, GNB4, RTKN2, HMGB2, TIPRL, AP4S1, LTBP1, WDR70, MZT2B, IQCH, SNW1, CDK1, PDCD1LG2, MSH2, B3GNT7, UBE2K, RELT, GJD4, KRT77, CD2AP, YY1, PDGFRL, GPR180, PCYOX1L, RIBC2, ECHDC1, S100PBP, MSTO1, DPP9, WDR73, MSH6, ADAM30, PSMB9, UGCG, PCTP, CEP85L, MCM9, POU2AF3, SLC35D1, FRMD4B, XPOT, SHOX2, PSIP1, TEX9, BARD1, DCLK3, UBE2Q2, SLC35D3, SH3RF1, PHF20L1, CUL2, ZNF70, ANP32B, C4orf33, MSR1, CYRIB, PRR14L, CNTRL, N4BP2, POGK, RBBP8, CCNB2, CDK13, RB1CC1, IMPACT, LUC7L3, COL23A1, ZNF302, KHSRP, S100A10, BICRA, MED6, MASTL, CCDC150, FAM171B, SH3GL2, DEPDC7, TDP1, DSN1, HJURP, GLI3, KPNA2, SCLT1, CERS3, PGAP1, RPS6KA1, SMC1B, HLA-DOB, PCNT, CENPW, RALA, CKLF, CFAP54, VWC2L, CBX3, HSF2, RBMXL1, ZNF181, CCDC88A, MST1R, OAS1, DIPK2A, NUP35, MLNR, CCL8, ANK1, POLR1C, GLI2, ZNF107, TSEN54, KMT2C, SRD5A1, BRCA2, SKAP2, AVL9, SELENOF, IER5L, ULBP3, RAD23A, MTO1, HAUS8, HLA-DQA1, EPYC, PALB2, ZWILCH, RIT2, VRK1, STK3, RSRC1, TMA16, ZNF93, TENT4A, RPP14, ZNF654, PPIAL4A, DNAI4, GINS4, CHST2, BACH1, NUBP1, CDKN3, ADAM10, MAP2K6, CRACD, DHX34, FHDC1, NECTIN3, S100B, RBM33, NEURL1B, UBA3, PSMB8, SNX6, C1orf21, MTFR1, ELF2, PLK1, SGO1, CDC5L, SCN8A, SLC9A9, MZT1, COL6A2, USP38, UBA6, SANBR, SFI1, AFG2B, DUSP12, FANCM, HCK, SPDL1, FBXL13, CRMP1, USP21, DOCK10, KRR1, GORAB, AKAP10, LSM11, CENPP, TBC1D4, ZNF717, NKX2-2, ZW10, SMCHD1, SMC5, CPNE4, PLSCR2, KBTBD2, SIN3A, TMF1, TYMS, NPNT, TNFSF13B, KCTD12, INTS10, SLC7A10, RPF2, IGSF22, EIF2AK2, OXER1, CENPF, RGS18, ANO1, LBR, RUFY1, KCNG1, IFI27L1, SLC25A40, TARS1, PDLIM3, CCDC93, REV1, PDCD11, DIO2, GTPBP2, SSX2IP, PCDH10, PRDM9, AARS2, SETD3, SNAPC1, GPR161, TMEFF2, IRX5, SPATA12, METAP1, ZC3H11B, RANBP17, FCGR3A, APOL1, CDC25B, RHEB, PRIM2, PPFIA2, TCHH, SACK1B, TBC1D23, ENOX1, MYOC, TIPIN, UBA7, MIER3, CDKN1B, NXT1, PSD3, KIF2A, BUB3, ZNF703, BRD2, GMPS, UBN1, CPSF2, CEP128, BCL10, STAP1, SOCS1, AFAP1, PPIP5K2, QPCT, HDGFL2, MAN2A1, CCL13, GINS1, HOXA9, SKI, STON2, TNC, MYBL2, ADCY8, OTUD3, ABHD3, HGF, ZNF486, MTCL2, CFAP36, PWWP3A, DDX18, ATF6, GALNTL5, YJU2B, CDCP1, HOMER2, DEPDC1, CAPZA1, IL31RA, ERI1, ZNF430, PTMA, SMC6, RARS1, DNAH12, FANCI, TPR, EXOC1, DICER1, SPINK1, SNRPA1, ITPRID2, SPATA17, SAAL1, CENPO, STIL, IRX3, FGD5, LY6K, COL3A1, KIAA1755, KDM3A, NUP160, HCN3, OPRK1, DAND5, POLR2D, SPATS1, TMEM132B, DDX52, HNRNPM, YES1, MCUB, YARS1, PDS5A, NAB1, SUMO2, RFC3, TBX3, NUB1, ITGB3, NEK11, PAPSS1, SBK1, FSIP1, COL2A1, POLE2, KIAA1143, C1orf185, SLC25A19, ADAMTS12, ZIC4, ARHGEF2, SP110, CHAF1B, MCM3, MAL2, STAT1, COL1A2, TMCC3, KLHL5, CCN4, MTBP, LOXHD1, CFAP418, SH2D4A, POLR2B, BCLAF1, TUSC3, KHDRBS3, MPST, STK17A, TAF5, NTMT2, STYX, TRABD2B, SAP30, XPO1, LCTL, PMM2, IFI27, ARHGAP5, XRCC4, DNAH17, CCT8, RMI2, SERTAD2, CCDC112, ASH1L, HES5, MME, APOL3, PANK4, TNNI1, NAV1, KDM2B, DNAJC13, CADM1, ITGA4, LSM5, DSCC1, NDC80, GNAI2, FAM111B, GTSE1, CEP97, KAT6A, SRP54, DSE, MTCL1, ZNF670, UCP1, CD5L, RTP1, CAMK4, BABAM1, XRCC2, MBD4, SEC14L2, FOLR3, TCEA1, NVL, EIF4E, INTS12, MXD1, TSLIG3C, CSNK1G1, MED10, GTF3C3, HELQ, YEATS2, MRPL3, APAF1, ZDHHC18, RFK, GALNT12, EPB41L2, TRAM2, CDV3, VWA3B, ZNF398, WDR3, LARP1B, RASGRF2, TRIM36, FOXM1, CDON, ARF4, PPP1R15B, ASTE1, C5, TRIP10, YOD1, MYO9B, DIAPH3, CDCA5, IGF2, GABRG3, FHAD1, YWHAH, EML4, ZBTB1, RIMBP3C, GPATCH1, ZXDC, NBPF8, KIFAP3, SCX, HDAC2, HECW2, STRN, OLFML3, SENP5, EIF2AK4, PACRG, IKBIP, PLRG1, ERF, SGK3, AKAP7, HOXA7, COL6A3, TRAIP, HMGN2, CMPK2, RFT1, TMTC2, MELTF, ZEB1, GRPEL2, KCTD17, EGLN3, ARK2C, ZNF501, BCAT1, ZBTB14, L3MBTL1, EDEM3, MACO1, KIF15, BATF2, PTCD1, EZH2, TUBB, JMJD6, MRPS18C, UAP1, GTF2IRD1, LSM3, ARID1A, TBC1D32, UCK2, DDX59, SACK1D, CMSS1, PLK4, TMEM100, OTP, MTNAP1, HNRNPAB, KIAA1549L, GPR176, MAP3K2, VCAN, PHGDH, CENPE, NUP85, WNT9A, LSM14B, TSPAN15, CEPT1, OLFML2B, SETD2, PLA2G2C, POLD1, NRDC, PPP4R2, ZNF714, THOC1, C21orf58, CSTF3, FSD1L, BCAS2, SLC26A4, POLE, CD207, LDHA, SLC9A2, NFE2L3, RAP1A, SMARCA5, XPO5, SELENOI, CMTM1, PTTG1, NOL8, E2F7, NUP50, PDE10A, ZNF783, PPID, TNKS, GREM2, IGF2BP3, NRAS, MYBL1, CHMP4C, SPACA3, ADAMTS9, RRM1, ADNP, EFNA5, CNTLN, SPDYA, GPR137C, SBSN, FDPS, MCPH1, HSPA6, H1-10, SNX4, LSM14A, UBR7, SCGB2B2, KIF16B, SLC25A15, CCNK, TMTC3, PLSCR1, CENPN, RSAD2, TBPL1, HEATR1, RFC5, CSGALNACT1, ABRACL, CRNN, RNF24, VEGFA, GPR78, PRMT2IP, DDX55, DDX21, INAFM1, DPYSL3, SPAST, KLK1, PI4K2B, PIMREG, NR2C2, MCM2, CCDC110, DBF4, AGO2, OAS2, ZFP41, DHX57, ZNF197, PPP4R3A, MIS12, CACNA2D3, HOXA5, IFI6, WDR53, HAUS1, CCDC9, DNA2, PRKACG, HDGFL3, COQ2, AFTPH, RIPPLY3, KCNV1, ANKRD12, WDHD1, FLNB, PRRX1, ADAM19, GOLGA5, APPL1, SORCS1, HMGN1, CNTNAP2, AIMP1, TRMT10A, SPRED1, DIRAS3, PLCB1, RBL1, TAMM41, ERLEC1, CSPG4, SP4, MTHFD1, ESCO1, SLC1A4, NSUN2, ATAD2, S100A11, FAM111A, KIAA0753, BZW1, AP4B1, EMP2, HMMR, AKAP9, ZNF736, DHX15, ZNF682, ZNF639, MOV10, DUT, RBBP6, PCID2, ADNP2, IFT122, AP3S1, SNRNP27, CLIP2, XKR5, CLCA1, PUS7, LY6H, HYCC1, NAA25, SP140L, PPP1R14C, AURKA, TMEM45A, CHEK2, PDS5B, COL18A1, ME2, PCDH18, RUMY2, SS18L1, MLF1, SLCO3A1, STIM2, COCH, ARID3A, HIPK1, FOXN2, REV3L, GBP3, COX11, PDCD2L, UHRF1, FANCL, ZSWIM4, POSTN, KIAA1328, IRAG2, MX2, FSD2, ZNF85, TMEM151B, ACAN, NKX6-1, ATP2C1, ZSCAN20, EEF1AKMT3, ALDH1A3, DDX60, AGPAT4, PON1, MBD1, TENM2, HIVEP2, PHF2, ATG3, NHSL3, ZBED8, VPS37A, TUBA4A, GPATCH11, CASP8AP2, AOX1, DZIP1, TPX2, CCDC59, PCNA, CREB5, UGDH, ZNRF2, VSIG10, CLDN4, RFC1, TMPRSS7, FMNL3, ATF4
